Paper: PMC7192914
Source: Rummagene, which extracts columns of genes from supplementary tables. Genes are given as human symbols even where the study used another organism, and not in the table's order.

Column: 41467_2020_15977_MOESM4_ESM.xls-S20-Name
Caption: 140 were successfully synthesized and characterized by flow cytometry, using the characterization construct (Supplementary **Data**)  Source Data File
Genes (5): ADH1A CYC1 PGK1 TEF TPI1
